Paper: PMC13111729
Source: Rummagene, which extracts columns of genes from supplementary tables. Genes are given as human symbols even where the study used another organism, and not in the table's order.

Column: EJI-56-e70191-s004.xlsx-Table_S3_DE_genes_IgA_vs_IgM_me-Table_S3_Differentially_expressed_genes_in_IgA_memory_B_cells_versus_IgM_memory_B_cells_p_adjusted_0_05
Genes (1084): CCSAP FGD6 VWA7 UXS1 AK8 GCNT1 PCNX2 SYT1 SMIM20 ZNF677 ENC1 SIRPB1 RPS6KA2 C17orf67 TICAM1 CLMN SLAMF7 MAP2K6 TRERF1 TMT1A SLC23A1 RHOBTB3 MFGE8 ENPP5 DNAJC5B CNNM3 STRIP2 PCDHGB1 ADAMTS6 TRANK1 JSRP1 EYA2 ZNF629 PRICKLE2 YBX3 ADD2 TGFBR2 H4C8 CCDC88A SOX7 NUP62CL MYO1F SPTBN2 MYO1D POU3F1 RNASE6 TRADD GPR25 CFAP45 CNTNAP1 MUC16 ADAMDEC1 TMEM107 CADPS ENAH MPZL3 SSPN PCDHGC3 ABCG1 PPP1R18 FBXO10 RABGAP1L LLGL2 CLVS1 RASSF6 MCTP2 UVRAG TEX9 CCDC9B ATXN7L1 IL6R PCDHGA9 STARD3NL GPM6A SANBR IRS2 GSTP1 POTEM RBPMS USP53 S1PR4 CA3 CDKL1 MSC ALOX5AP SLC2A5 CD69 PCDHGB3 PLEKHA1 RNF144A PARM1 RET SLC25A33 PRCD NXT2 KCNN4 RUNX1 FAAH2 CISD2 ITGB1 RAP1GAP2 PTPRG ITM2C HOOK1 CCDC85A SSBP2 TP53INP1 NCK2 LILRA4 GPR155 LDB3 CTSA CD247 TTYH3 PTP4A1 CDC14B ITPRIPL1 LCAT ABHD17B HHAT CALD1 BMP6 KANSL1L RGS7 H3C10 TERF2 ANK3 NCKIPSD PHLDB3 RAB31 SIGLEC10 ZSCAN16 ADRB2 ZEB2 NR4A3 GPRIN3 MTARC2 DHX32 HOXA3 LAMC3 ZNF296 ANXA2 ASPH AASS SYBU CPNE5 ZNF703 PDE5A PCDHGB7 IRAK3 ARID5B SLC27A2 IFNLR1 KDF1 SCML1 UBE2QL1 ZNF318 PFKFB2 PLCD1 SEMA6C TSC22D1 LPIN1 BYSL B3GLCT POTEH GBP2 ADK PLEKHA6 FGF9 CCR1 TSPAN2 TAS1R3 PCDHGC4 BCL7A ZDHHC21 PATJ DPY19L2 VSIR ARHGAP9 MCF2L2 HR AHR ATP2B1 AGPAT4 MORC4 EVC TP53I11 NANS CNTNAP2 ALPL SERPINB6 NRROS MATN1 MAP3K20 GALNT14 GALNTL6 SLC7A1 TRIB2 PCDHGA5 CDHR1 SLA ZNF791 INSR TNFSF9 ABHD4 ZNF880 UBXN10 STAM SLC1A4 ARHGAP5 DPYD DPP4 ZDHHC14 SATB1 HEATR6 ILDR1 ICOSLG EFCAB12 MMP17 TEDC1 CD5 ADPRM DPM2 CLEC17A MORN3 TRUB2 NAP1L5 AJM1 SCIN LRRC75A DMD CREB5 ALG2 KBTBD8 GINS4 MAP3K5 BACE2 DLGAP3 FUT7 KLHL42 RGS2 FRMD4A DDR1 ANKRD6 PIP4P2 ZC3H11A MTARC1 SPIN4 C12orf75 LMNA CREB3L2 HECW2 SYT11 EID3 TRPS1 KCNH8 KLF11 PI4K2A EBI3 COCH KCNJ3 PLEKHA7 ZNF300 DEGS1 FBLN2 PBX4 SPECC1 KCNA3 HCK CRACD BTNL9 AARS1 ZMAT3 XYLT1 ALDOC GPR55 BAIAP3 PRDM15 TOX TTC24 EPB41 KIAA0040 PRDM4 CIDEB SGPP2 F2RL1 TARS1 WASF1 ATAD3C RMDN2 TRABD2A CHAD MRC2 VPS37B MAPK11 ELOA N4BP3 SLC19A1 CD80 LPCAT4 RGCC PLEKHA2 PRCP GLDC SAMD14 RIMKLB ZNF418 ABCA2 PCDHGA7 FAM241A SLC75A1 BCL6 PTPRK SLC12A4 PPP1R9A ZNF469 PSD ITPR1 CSGALNACT2 CHD3 ST6GALNAC4 RUSC2 SH3RF1 NAA80 FOXRED2 TESPA1 POTEG SULF2 HSF5 UBL4A PLEKHG7 BTN1A1 CHDH RAP1B SOX5 BMP8B GPT2 FRZB GAB2 NUDT1 JPT1 MAPRE2 SLC1A5 IDUA GPR52 DENND3 PDGFD CORO2A TIAM2 BMPR2 PCDHGA11 THBS3 ZNF229 GZF1 KAZN FCRL5 ATP8B2 SGCE H1-2 E2F5 APOL3 SPATA33 KIF11 MAP2 NCAPH SSBP3 LGMN CD84 TDRD15 ATF3 ENG TMOD2 NR4A1 ZBTB38 TBXAS1 MAML3 NUGGC LDLRAD4 MFSD6L DLEC1 CRHBP ISL2 CRACR2B EXT1 NSMCE1 NLGN4X TTC39C COMMD4 SMIM14 ARHGAP8 PDLIM7 ATG101 JAM3 MYBL1 SLC38A1 VASH1 PIAS3 PIK3R5 FGFRL1 LAMC1 ROBO1 KCNA2 RAB34 C1orf115 ZNG1E PSEN2 PDGFRB MYDGF NEIL1 FBLN5 SNED1 CD1C SCML4 CHAC1 SLCO5A1 SLC38A11 AKAP19 GCLC C1orf54 TNIK PLEKHA5 TSHZ2 OSBP2 PLAC8 ABHD5 NTAN1 MAPK12 TEC ZBP1 ARVCF IL2RB FAM81A RELL1 LDLR PLXNA3 RAB33A LRRC37A3 SIGIRR ZCCHC14 CD226 SAMHD1 PNPLA7 CLIP4 FNBP1 SEMA3G PLEKHG1 LDAF1 ASAP1 KCNH2 GNA11 RFTN1 DOCK6 PWWP2B NFASC DAPK2 EEPD1 ANK2 TSPOAP1 WWC1 GNG11 ARL4C ABCB4 TP63 SFXN3 ZNF821 TNK1 NSUN7 MATK PAM NDRG1 TNFRSF21 PRR5 CNTLN DLG3 IL21R ZNG1F CELSR2 GNAZ RUNX2 TGM2 NBEAL2 COL18A1 MARK1 CLEC2B TFRC PHACTR1 FAS ITPRIPL2 EPS8 ABCB1 TRIB3 H2AC14 TPCN1 PLXNA2 STK38 APP LMO7 ADA LMO2 NETO2 NEK3 LARGE1 ATP1B1 BRSK1 XYLB ZNF10 SGSM1 PRKCI FGD4 SGO1 H4C6 RHOH H2AC4 HAVCR2 ZNF331 PLEKHB1 RNF130 KHDRBS2 CPED1 DTX4 PKD2 DYRK2 TMED1 ALDH6A1 GPR15 SFMBT2 DRC2 SH3PXD2A PCDHGA8 TRAK2 MAST4 ADAM15 ACAT2 S100A10 ADCY1 CAMK2D NUDT15 NWD1 ZNF101 NT5E LDOC1 PLD4 VANGL1 DUSP3 FLI1 C1orf162 RGL3 EIF2AK3 EVA1C TREML2 PCDHGA10 SLC8A3 WEE1 PSME4 ACSM3 DPYSL2 PMEPA1 ACVR1C HMCES ATP10A PLAAT3 ADGRB2 SYK NUDT4 ARHGAP24 BACH1 CEP112 MARCKSL1 ENPP2 C16orf54 CSGALNACT1 TNFRSF25 CACNB3 ATP6V0A1 ADCY9 MGAT4A LAMTOR5 PIK3C2B SCIMP PEBP4 TXK TCL1A RAI14 CYB5R2 FURIN TANC1 MAP1B KSR1 MID1IP1 KCNMA1 MOV10 MYADM RAB37 VEGFA PCDHGA6 SLC37A4 SETD7 SLAMF6 PTAFR ZYG11A SIPA1L2 ADAM22 FAM13A EEIG1 FBXO32 SLC50A1 CAMK4 SLC12A9 PCDHGB2 FCRLA ATP2B4 KLF10 ENO3 EGR3 SPATC1 NOXA1 TRAF1 IL6 SPART GEN1 ESR2 PCDH9 FCGR2B AQP3 RASA3 ADCY3 STARD8 MYC NIBAN1 POMP HNRNPLL FOXP4 ACSL1 BUB1B TESC FAT1 RHBDF2 COL9A3 ELAPOR1 H4C2 PDE4D HDAC9 BTG2 MOB1B JADE3 NDUFAF6 PCDHGA3 CRIP2 AHDC1 PRKCE LRRC34 LTB4R RNF207 NOL4L UPP1 TIGD7 NIBAN3 KCTD6 GLUL LYPLAL1 TSPO ZNF256 PAG1 SLC26A6 ZNF597 ANXA5 TCF7 TCF7L1 SPAG1 LRRC36 KNDC1 SLC25A15 STK3 CYFIP1 BCAS1 FBXL16 CD9 SLC22A23 DIPK1B ITGA3 LINGO3 ARHGAP42 ESR1 PTPRE LCK TRIM7 SCN3A MMD HTR3A DOK7 ZMIZ1 AMN1 S100Z IL5RA DNAH8 ASNS STK38L USP49 PCDHGB4 EPOR LRIG1 CELSR3 ZNF385A KANK1 RRBP1 BAIAP2L1 SLC25A42 TMEM156 ZC3H6 CDCA7 BLK VAV3 LRRK2 CD96 ARRDC5 PCYOX1 EHD1 GNG7 SHISA8 TNFRSF8 RHEX WWTR1 PRR11 HIPK2 HOMER3 TCAF2 SYNE2 JHY SCPEP1 PSAT1 ZNF490 MIS18BP1 PRR7 ECT2 STARD9 PORCN CD6 PDE7B KCP MEI1 RBM38 ABHD6 CCDC167 ZNF516 FBXL8 CAPN2 LGALS3BP SLC30A4 LGALS3 DLGAP1 NAV2 SCARB1 KLHL14 ARHGAP6 RETSAT MS4A7 IFT56 IGF2BP3 PTGER4 C13orf46 SLC16A3 WNT16 TMEM38B SYTL2 PTPRJ EVC2 CPAMD8 MAGEF1 POF1B GDPD5 L3MBTL4 TMC6 MGME1 TTC39B MLXIP TEAD2 OCRL SLC16A11 FAM169A PPM1L TRIM46 METTL18 CHKA ZCCHC18 TCFL5 TGFBR1 TOR4A SH3BP2 MGLL SEMA3D CABP4 TMEM231 TCF4 DGKE LSR LONRF3 MAP7 ANKRD34A CR1L KCTD12 BPGM BCAT1 RIC8B CD1D IRS1 SIPA1L3 ZNF57 CLDN15 SLC16A4 LUZP1 H3C11 HS3ST3B1 CYP2R1 PIP5K1B BMAL2 OXCT2 LARGE2 ADAP2 HACD4 STEAP1B GIPR STEAP3 KMO CDK6 DPF3 KYNU CRIP3 MAL FZD3 GPR18 S100A4 HFE MICU2 OBSCN ETV7 NFIA PEA15 PITPNM2 SYNPO ZBED2 ABCD2 ATP8B4 ATF5 IL7R RAB39A KATNAL1 IFNGR1 CLIC5 CARMIL3 SMAGP PTPN22 ACE PARP3 CLNK DENND1B NHSL2 TTC38 PUS7 AUTS2 DUSP8 FSCN1 GCOM1 CYB561A3 PCDHGC5 RHPN1 SORL1 LACTB PIK3CG PLCXD2 UBE2I PGGHG H2AC20 RXRA PITPNC1 SHROOM1 MICU3 APLP2 MYRIP CD86 STAT4 KCNN3 NRP2 GRK3 SOX13 DNAAF9 IFFO2 FOXP1 CLMB MAP10 ZDHHC23 TOP1MT CEACAM1 CDC14A PFKFB3 PTPN18 SAP30 HRK DSE CFAP20DC TPST1 SHCBP1 PRICKLE1 EPHA4 LRP11 CDHR3 PMFBP1 PHGDH GPR75 C17orf107 EGLN3 FAM111B PXDNL TMCC2 SULT1A1 KNL1 DENND2D ZYX PHLDB2 CBLB ALKAL2 JAZF1 GSTK1 FCRL2 UBE2J1 ACVR1 SLC9A7 ZC3HAV1L MBOAT1 SDR16C5 AIFM2 PERP KIF21A ODAD1 CTTNBP2NL ZNF891 LATS2 AEBP1 ZNF135 AFMID SYCP2 HSPA13 SAMD4A STK40 PPARGC1B DAAM1 MYH11 SLC2A3 VPS9D1 CD79B PDE3B CARD6 GRAMD1C SAMD12 SINHCAF BAZ2B TMEM71 CLIP2 SLFN11 CHST2 SNX3 YES1 ITGAX H4C5 FGL2 SLC16A10 ROR1 BRIP1 TOB2 TBC1D4 GSN VSIG1 CLEC20A PCDHGB5 GRIK4 PTPN7 NHERF1 PUS10 PLXND1 HSF4 FLT1 SPSB1 FOSL2 TNR TMEM238 FLACC1 PARP15 KCNIP2 FGR PCDHGA12 ITGAV PCDHGA4 PRKCH CCR5 RORA LCP2 EIF4E3 NDST1 PCDHGB6 KCTD3 PTCH1 ARHGAP17 GPRC5D TRIO TNS3 TESK2 ANTKMT ZNF804A MPEG1 TENT5A DGKH CCSER1 SLFN12L MME KLK1 DBP DMXL2 CAMK2N1 ADARB1 HK2 CCDC24 PXDC1 DTX1 PXN IL13RA1 PECAM1 EEF1A2 IFT57 CBR3 ELK3 DENND10 KIAA0513 ZFPM1 KLF7 RILPL1 IL23A KIAA0319 PIK3R6 CD72 DNAJC6 NLK NEK6 RIN3 MYO1G CABYR CDR2 CFAP70 SAMD3 SVIL CD38 PLA2G2D ACVR2B PIF1 SLFN13 SLC6A16 CASP1 PLPP3 AHCY PASK EFCAB8 GNAO1 ULK3 PFN2 COL4A4 PODXL TXNDC5 KIF13B NRCAM NCALD GPR183 HOPX ITPK1 CAPN8 TGIF1 H2AC16 ACSF2 TRIM47 SORBS2 GCSAM MED30 TENT5C FCRL3 MOB3B H2BC15 BDH1

Column: EJI-56-e70191-s005.xlsx-Table_S4_DE_genes_IgG_vs_IgM_me-Table_S4_Differentially_expressed_genes_in_IgG_memory_B_cells_versus_IgM_memory_B_cells_p_adjusted_0_05
Genes (1294): SYNPO DPYSL2 EPHA4 PFN2 COL19A1 CNNM4 HRK CHD3 SMAP2 LHPP KLF8 GPR132 FSCN1 ADARB1 TBC1D8 DNAJB9 S100A4 H3C11 NLRC4 RNASE6 ZNF135 KNDC1 LRRCC1 IRAK3 VCL PIAS3 TIGD7 ITPK1 C1orf162 LOC102723407 CDK6 ZNF490 IFFO2 RTKN ZBED2 LEPROTL1 ZNF891 CDCA7 PXN ARHGAP20 SYNE2 HOOK2 MED30 LILRA4 NPC2 PLPP3 TRAPPC1 CD1C SHROOM1 B3GALNT1 IFNGR1 B3GLCT AUTS2 MATN1 GNAZ LZTFL1 DTX4 DOCK3 SANBR ZYX TRADD PLEKHA1 GRN NR4A3 PPP1R9A MATK PRDM4 CISH KCNMA1 FABP5 NBDY DPY19L2 ZDHHC14 SELENOK ITGAX EEA1 H3C10 PARM1 SLC12A9 HNRNPLL AP1S2 ZNF821 ETV6 SDR16C5 ZNF594 MGAT4A H4C5 GAREM2 SLC12A4 LDB3 H2BC12 COCH SLC39A3 GSTP1 PXDC1 FAM111B GAS7 HACD4 VWA5A TMC6 JUP TSTD1 RAB31 KHDRBS2 SFXN3 CRHBP KCTD12 ELK3 MAST2 CFAP20DC CLEC17A YARS1 CHAD HGD PRKCI KLF11 TNIK ODAD1 LRP11 ENAH C1orf115 NEK3 SMCO4 CCR2 IRS1 NEIL1 PLD2 BEX3 CLMN EVA1C KCNJ3 NAA38 HK2 SLC30A4 SLCO5A1 GNA11 NFASC RAI14 TMCC2 TGFB2 POF1B SLC8A3 KATNAL1 CLEC2B RHBDF2 FCGR2B STMN1 LDAF1 PLEKHA7 PCDHGA11 ZNF703 PIK3C2B TCL1A CD9 SCARB1 GDF7 ALDH2 H1-2 SLC9A7 PECAM1 SPTBN2 MEGF6 CELSR1 ZBTB38 HSPG2 PEBP4 KIAA0513 SPAG1 TBC1D4 NHERF1 KLF10 KIFC2 CCDC24 PCDHGB6 SCIN XG PIP4P2 SOX5 KMO RHOH RTL8A LMO2 SLFN13 H2BC18 PITPNC1 ATF3 H2AC8 JCHAIN EBI3 H1-3 LARGE1 CNN3 RUBCNL RGS7 KCNJ11 ACSM3 TP53INP1 ALDH7A1 RIC8B GBP4 ZMAT3 ELAPOR1 NHSL2 MTARC2 MED12L ARL4C SYTL2 SAMHD1 SLC38A1 DPYD RGS2 DGKE LRRC37A3 KCNA3 RILPL1 PCDHGC5 DEF8 CEACAM1 RASGEF1B ZNF880 TANC1 H2BC17 TIAM2 HSBP1L1 ABCB4 VAV3 USP35 ANKMY1 STARD9 ITGB1 GNAQ LPXN SIPA1L3 CCR5 HOPX GPR52 MLXIP MMD FNBP1 PRKCE MID1IP1 RMDN2 SORBS2 STAT4 KLHL31 LRRK2 ACY1 SETD7 PLAC8 GJA3 FLACC1 YES1 TSC22D1 SSBP3 TRERF1 NUDT15 CCDC142 RHOBTB3 PCDHGB1 GCLC HSF5 ZNF385A MMP17 TOB2 DENND4A FZD3 YPEL1 TMPRSS13 BTN1A1 HES6 CDYL2 DRC2 PCDHGA3 TGM2 TDRD15 CDKL1 APP PPM1L FFAR1 XK CRACD FOSL2 ARHGAP5 TMEM150A SLC7A6 PLEKHB1 SAMD4A PLEKHA2 ITGAM CYB561A3 C16orf54 MTSS1 PLEKHA6 ITGAV MYBL1 CACNA1E KANK1 CPAMD8 C18orf54 CEP68 C17orf67 PLD4 CIDEB PTPRM MOB3B PDE4D TGIF1 PFKFB2 FAM241A SH2B3 CD247 TRANK1 SLC5A6 LAMC3 DENND1B TCF7L1 ISCA1 CRIP2 PCDHGB4 TP63 FAM81A RGCC N4BP3 OSBPL1A ZNF730 MME PARP3 BMP8B TEDC1 EHD1 IL23A SLC27A2 EMILIN2 SLC75A1 USP53 CTSB TNIP2 TUBB AKAP6 TRABD2A CD72 UBE2J1 FRMD4A STK39 FBLN5 CD5 CAMK2D PNPLA7 MAST4 GRK5 MAPK12 CPED1 WNK3 CLNK CACNA1F SLFN12L CENPN ZNF117 PSIP1 GCNT1 XYLB SLC9C1 MYRIP LTB4R ULK3 PORCN SLC25A33 TCAF2 SKIL FAT1 STEAP3 TRIQK H1-4 LMTK1 NRROS CRACR2B ALDH6A1 ANTKMT PLEKHG1 GSTK1 ACKR3 MOV10 KYNU ZNF239 H2BC15 PRTFDC1 PLXNA3 PCDHGA10 ENC1 TRPS1 ENPP5 ROR1 ADAP2 PCDHGC3 DPM2 SLC2A5 EFCAB12 SFMBT2 TMEM38B ITGA3 CD69 MYC FBXO32 SSPN SLC25A35 PRXL2A CDIP1 CCDC88A ZDHHC19 NLK CEMIP2 SNED1 LYL1 CRIP1 MINDY1 TICAM1 PRDM15 KLHL5 TSPAN2 GPR25 LARGE2 PPP1R18 ATP1B1 GDPD5 EDA LMCD1 SLC33A2 ANK3 COG8 PLEKHG7 KIF13B TNFRSF8 CD1D CCSER1 FCGBP TXNDC5 ALG2 CXCR3 ZMIZ1 PUS7 SLC46A1 E2F5 ALDH5A1 PAM IL6 SPAG4 EYA2 SOX7 EVC CASP1 CTTNBP2NL PASK ZNF711 SLC1A4 APLP2 BTG2 SYK ACAP3 PTPRG FGD6 CD226 SNX10 LPCAT4 GNGT2 CARHSP1 SCN4A DMXL2 KIF11 P2RY12 FGFR1 TNR HTR3A NDUFAF6 ARVCF GPR15 ANKRD6 SLC6A16 TMEM107 RHOF LAMC1 MATCAP1 IGF2BP3 KDM5B RAPGEFL1 CBR3 USP49 C13orf46 RASA3 WEE1 FBXL8 SLC37A3 SCML4 PIK3R6 BAIAP2L1 RALGDS KIF21A NT5C LYPLAL1 PCDHGB5 WDR19 STARD8 MIIP B3GALT9 ATG4C BEX4 TEAD2 CELSR2 ASAP1 MAJIN CAPN8 LYN PCDHGA12 MAP2 CD86 PAIP2B CORO2A NIN ITPR1 DLEC1 RAP1B FSCN2 MIS18BP1 CHKA TARS1 TTC39B BMPR2 TUBG2 PDP2 CDR2 AP4M1 TCFL5 H2AC20 PRR7 TSPAN18 CD58 PBX4 NT5E FHOD1 CFAP45 SEL1L3 PROX1 NFKBIZ LONRF3 ADGRB2 CYB5R2 MAGEF1 KANSL1L INSIG2 ZNF10 GPR18 ZC2HC1C TREML2 HIPK2 DCXR PRR5 SGPP2 CCSAP DCHS2 POLE4 ZKSCAN2 PMFBP1 ADCY1 IL13RA1 KCNQ5 KIF1C TAS1R3 OBSCN NUDT4 ABI3 ADORA2A ASPHD2 GGT1 PTGER4 EPOR ANK2 SALL4 ATP6V0A1 STK38L TTYH3 RRAGD LIPA LMNA HHAT INSR ATP6V1F NIBAN3 ARHGAP6 BCL6 MAP3K20 SLC38A11 PRKCH RGL3 PRR11 MUC16 SORBS3 KLKB1 SLC26A6 STK38 CBLB ADRB2 GYPE SLC6A6 CCDC85A THYN1 FOXP1 KSR1 C22orf39 RBPMS POTEG EEIG1 ADD2 TOR4A FBXO10 ESR1 H2AC15 CHL1 ADAM22 SLC25A42 ITGB2 SLAMF7 AASS PDE7B PCDHGA5 SGO1 PCDHGB3 FGFRL1 MICU2 MCTP2 TRIB2 AK8 FGL2 CYFIP1 HTR4 SLC16A10 BIVM SEMA3G LLGL1 SGSM1 FAM169A MARK1 TOP1MT HFE SCN5A CLIP2 PSEN2 ANO10 BAZ2B JADE3 ATF5 SPART CALHM1 NOL4L PDGFRB SIRPB1 PTPN18 DCLK2 DENND2D TESC LLGL2 TRIM47 ASPH CSGALNACT1 AIM2 CR2 H1-5 ATG101 PDLIM7 NLRP3 ZNF280D TSPAN4 ARHGAP24 SGPP1 ZDHHC21 FLT1 PCDHGB2 EGLN3 AMN1 MRPL40 MYO1E CNTNAP1 DLGAP3 ZNG1E TXK SLC2A3 DPF3 PATJ CLVS1 ATP2B1 SH3RF1 QSOX2 TMOD2 COL9A3 STARD3NL LYPD6B CNTLN TMEM38A CAPN2 NUGGC LMO7 GADD45A SULT1A1 JSRP1 PRX AP1S3 VSIG1 COL4A4 ZNF101 SCML1 HES1 VPS37B KCNN4 AHNAK SERPINB6 CDC14A TRIM46 PRICKLE2 ABHD5 KLHL14 DCTN6 SAMD3 FCRL2 ANXA2 ZCCHC18 TEX9 SLC39A8 PTPRK ANXA5 SLC45A3 ZNF358 RBM38 UACA JPT1 SLC7A1 CELSR3 SLC37A4 TMEM156 ATAD3C GRAMD1C EIF2AK3 CREB5 C1orf54 MLF1 TARBP1 KCNA2 SOCS3 SYT17 TCF7 MGME1 CDC42BPG ARHGEF5 FBXL16 TRIO PARP15 CYP4V2 CDHR1 SMIM14 LDLRAD4 TMEM132A MBOAT1 MICU3 ZPBP2 PTK2B ZNF629 CD79B ZNF256 DNPH1 BMAL2 MOXD1 RETREG1 NCR3 WNT16 TGFB3 P2RY14 LRRC36 PCYOX1 H2AC21 GPM6A PWWP2B NRP2 SHISA8 XYLT1 ABCD2 BMP6 ARRDC5 APBB1 FURIN ARHGAP22 MAP3K5 SVIL SPSB1 CPXM1 SH3BP2 TPST1 NAV1 FUT7 CD6 ADAMTS6 KCNN3 GIMAP8 TCF3 PPFIBP2 RAPGEF2 EPS8 KLF7 SLC12A7 S100Z PLEKHH2 RFTN1 KCTD3 SULF2 ADA SLC1A5 TESK2 CADM3 DLG3 SGCE PRELID3A ALPL PPARA KCTD17 EGR3 H2AC14 GNAO1 CDC50B CD80 SLC22A23 C17orf107 PLEKHA5 MORN3 ZNF331 CPNE5 BRIP1 GNG11 CEP112 ENPP2 SHANK2 SPIRE1 UBE2I ZNF791 HOOK1 DLGAP1 TNFSF9 KCNH8 TGFBR2 PPARGC1B STRIP2 STEAP1B FBLN2 FOXP4 PDE5A ZNF529 NIBAN1 SNTB1 PODXL ZNF578 SGCA HRAS ST6GALNAC4 TLDC2 NTNG1 BTNL9 BAIAP3 THEM4 ZCCHC7 ZC3H6 HEATR6 NETO2 ORC6 GALNT14 MAL COMMD4 PITPNM2 METTL18 PMEPA1 MTARC1 FAAH2 ARHGAP42 EEPD1 GLUL MPZL3 IDUA DYRK2 MYADM MFGE8 DIP2C VASH1 TEC TMEM238 MGAT3 MYH11 H2AC4 MARCKSL1 PCDHGA2 NDST1 ESR2 STK33 MPEG1 JAM3 THRB SNX22 DOK7 ZNF846 AKAP7 RXRA TCF4 ZNF296 BEND4 PCNX2 NCALD CCR6 ZNF318 STMN3 IRS2 OCRL GEN1 DSE UXS1 LGMN HEG1 DNAJC18 RELL1 DNAAF9 DHCR24 SCPEP1 DTWD2 TRIP6 HDAC9 SEMA4C TSPOAP1 SAMD12 SMAGP PRCP CD96 MSC NWD1 TACC1 AGPAT4 ILDR1 CR1L S100A10 HR SEMA3D NCKIPSD ZNF516 PLCXD2 SLFN11 ARHGAP39 JHY TMEM169 RASGRP1 LDOC1 MYO1G TOMM40L MYO3A SMARCA1 PRICKLE1 PI4K2A INO80C PHLDB3 DNAJC5B STK40 NAP1L5 AHCY FARP1 GPRIN3 PTPN22 FAS CYP2R1 ETV7 MAP1B CACNB3 SDCBP E2F7 PTCH1 PSD3 LSR LATS2 CABYR SLAMF6 BACH1 CREB3L2 MSR1 PERP HOMER3 GPR183 HSDL2 SYCP2 MGLL CHST2 FCRLA NOXA1 ABHD6 SH3PXD2A RASSF6 PAG1 TRIB3 TTC24 PIM1 KBTBD12 MAP1S RPS6KA2 SLC16A4 IL2RB GBP2 AHR DGKD PROCA1 CHAC1 PHACTR1 FGR VPS9D1 KCNG1 DUSP8 PCDHGB7 VANGL1 DMD BCAS1 TRIM7 AKAP19 SCIMP LCP2 NAA50 TGFBR1 SETMAR AJM1 TMEM97 DNAAF11 FAM13A ACSL1 IL21R ZNG1F KAZN DNAH8 PDGFD GABBR1 DAAM1 TNFRSF25 HHLA2 L1CAM MAP7 RAP1GAP2 SORL1 ZFPM1 TTC38 GSN TNS3 PHGDH SHCBP1 PHLDB2 DGKH ACE RNF11 FGD4 PIP5K1B SAP30 PCDHGA9 NINL DBP SREBF2 KCNIP2 AARS1 UVRAG GALNTL6 HLTF USP6 THRA TTC39C DNASE1L1 LCK POU3F1 ACVR2B BCAT1 ADK SPECC1 SIPA1L2 PIK3CG FRZB CLIP4 MYO1F TKT ACYP2 RIMKLB TCEAL4 WASF1 GPT2 MYO1D NTAN1 B4GALT6 ZBP1 CDC14B NAB1 DNM3 ALKAL2 MAP3K12 FGF9 MOB1B DIPK1B KIAA0040 IL6R GPR155 RNF130 H3C3 ZEB2 CCDC167 CCR1 BLVRA BRSK1 ITPRIPL2 ALOX5AP ELOA CREM BCL7A PDE4B TERF2 KCTD6 MXD3 NANS ATXN7L1 TMT1A SMPDL3A ZYG11A KLHL42 STX11 TRAF1 KIAA0319 CD84 ZC3HAV1L GPRC5D PCDHGA4 TRAK2 PTPRE CLMB PCDHGA8 SLC16A3 ADI1 SYT11 STAM TSHZ2 GPR146 RRBP1 ZNF677 PLXND1 UBE2QL1 CPS1 RPS27L NAV2 MAN1A1 DTX1 NRIP1 RAB30 DHX32 CAMK4 RABGAP1L ENG AEBP1 POTEH GRIP1 PTK2 NRCAM PIF1 RNGTT RGS14 FLI1 ZNF589 PSME4 ACVR1 VWA7 NUDT1 RHPN1 PDE3B TOX USH2A PCDHGA7 CCDC9B ANKRD34A BLK PXDNL RNFT2 ARHGEF10L RARG MAP10 CYGB ZNF469 HOMER2 ZSCAN16 CADPS MRPS24 PRKAR1B DNAJC6 ZNF804A LANCL3 SYBU PTPRJ PCDHGA6 SYT1 LAMTOR5 COL18A1 ZDHHC23 ISL2 NBEAL2 MAPK13 GPR55 RET EIF4E3 TENT5C CRIP3 EVC2 CLEC20A MAP2K6 IL4R MAML3 SCN3A HNRNPA1L2 TAL2 NSMCE1 FCGR2C ACSF2 LRIG1 H4C6 SLA SNX9 ABCA2 RIN3 PIK3R5 TMEM71 ATP10A TLE4 NCAPH EXT1 EPB41L5 TFRC ZNF418 NEK6 RAD17 DUSP16 SSBP2 PRKCD KLK1 TBXAS1 SELENOM PCDHGC4 GALNT6 IL12B MAPK11 GCSAM CSGALNACT2 CALD1 ATXN1 HCK ENO3 GLDC BRK1 ABHD17B LRRC34 STK3 CLIC6 AGAP2 MEI1 ABCG1 IMPDH1 MAP4K4 RNF207 AIFM2 SRGAP1 ADPRM ATP8B2 ITM2C LGALS3 ARHGAP9 CCDC187 ECT2 PTAFR SLC4A8 ATP2B4 RAB37 PKD2 LDLR TSPO USP44 IL10RA SLC22A5 MEF2C GPR75 SIGIRR CAMK2N1 MRGBP EYA3 ARID5B RAB33A AFMID H4C12 QPCTL FCRL3 IL5RA
